Paper: PMC10003024
Gene lists read by software from the paper's tables and supplementary files (Rummagene). Names were converted to human gene symbols, whatever the organism studied; row order is not kept.

Column: FSN3-11-1426.nxml--Sample
Caption: Samples were named in terms of their form and brand. For instance, for sample S**1**  Details of omega‐3 products and analysis periodS1S2S3C1C2C3G1G2G3
Genes (5): C3, PSMD1, C2, PRB3, BAG6
